Paper: PMC11360479
Source: Rummagene, which extracts columns of genes from supplementary tables. Genes are given as human symbols even where the study used another organism, and not in the table's order.

Column: 13058_2024_1882_MOESM8_ESM.pdf-0-Upregulated
Genes (39): EXO1, TROAP, PRC1, CXCL10, OIP5, SACK1D, KIF2C, MCM10, TPX2, CCNB2, CENPN, E2F2, CDC45, UBE2C, CDC20, PTTG1, LAD1, ASPM, TRIP13, S100A8, CALML5, CXCL9, RARRES1, AURKA, CENPA, CBX2, SLC7A5, AURKB, MELK, NCAPG, S100A9, CDCA7, KIF20A, BIRC5, PSAT1, UHRF1, CDCA5, TOP2A, CEP55

Column: 13058_2024_1882_MOESM8_ESM.pdf-1-KRT81
Genes (42): BUB1, ADAMDEC1, GGH, TYMS, TK1, HJURP, CCNA2, NEK2, STIL, CDT1, RAD51AP1, CENPF, CENPE, CKS2, CCL8, CDC25B, MMP9, S100P, MCM2, KYNU, PLA2G7, MCM4, KIFC1, MAD2L1, SQLE, TMSB15A, KRT80, PHGDH, RACGAP1, LCN2, TTK, GZMB, CDKN3, CDCA3, CKAP2L, CCNE2, CDCA8, UBE2T, CCNE1, CDH3, LAPTM4B, FOXM1

Column: 13058_2024_1882_MOESM8_ESM.pdf-1-AGTR1
Genes (43): MS4A7, SMOC2, KIF5C, SCGB2A1, PPP1R3C, FMO5, RTN1, SLC39A6, THBS4, TPRG1, SEC14L2, GSTM2, CXCL14, DACH1, CGNL1, PTPRT, HMGCS2, GJA1, SCNN1A, SLC40A1, RERG, SERPINA3, RNASE4, REEP1, SLC7A2, GRP, PSD3, GP2, DNALI1, PDZK1, BCL2, REEP6, KIF13B, MYB, ENPP5, TGFBR3, GRIA2, LTF, NDP, STK32B, LRIG1, LRRC17, EVL

Column: 13058_2024_1882_MOESM8_ESM.pdf-2-FEN1
Genes (48): KIF11, STMN1, QPRT, POLQ, DHCR7, IDO1, PIMREG, ZWINT, APOBEC3B, CKS1B, GBP5, ECE2, GBP1, KIF23, CENPM, CHEK1, ISG15, EPSTI1, IFI27, SPC24, KIF4A, TAP1, LAMP3, IFI44L, NDRG1, PKMYT1, KRT6A, SOX11, GNLY, KPNA2, KRT86, MX1, PFKP, PITX1, PLK4, TMEM132A, ANLN, ATAD2, CTSV, HES6, DSC2, SOD2, IMPA2, DLGAP5, TUBB3, LRP8, GINS2, HMMR

Column: 13058_2024_1882_MOESM8_ESM.pdf-2-FOS
Genes (43): SCGB3A1, LRP2, IRX2, ELOVL5, MFAP4, RABEP1, FABP4, MAOA, CIRBP, NKX3-1, PHYHD1, SYBU, OMD, ZNF385B, COL4A5, GAMT, SPARCL1, OGN, CIDEC, PKIB, HOXB2, BTG2, ATP1B1, GSTM1, ABCC8, PLAT, TMEM26, CILP, NME5, GSTM3, QDPR, PODN, SH3BGRL, LYPD6, FCER1A, PGR, RGS5, PLAC9, SETBP1, MYH11, AFF3, TCN1, ELAPOR1

Column: 13058_2024_1882_MOESM8_ESM.pdf-3-GRB7
Genes (23): STAT1, TIMELESS, PBK, VGLL1, GPSM2, MSLN, SLC16A3, CBS, KIF1A, MMP12, BOP1, NCCRP1, FBXO5, MCM6, GTSE1, AGO2, ASF1B, HMGA1, CCNB1, POC1A, GSDMB, SLC52A2, NUSAP1

Column: 13058_2024_1882_MOESM8_ESM.pdf-3-CASC1
Genes (21): TCEAL1, CYB5A, ARMCX2, TGFB3, IGSF21, FMOD, SLC7A8, ATOSA, STEAP2, FOSB, PNPLA7, SORBS2, FST, SFRP2, SFRP4, COL16A1, DCLK1, EPHX2, CCDC74A, ADH1A, CCL15

Column: 13058_2024_1882_MOESM11_ESM.pdf-0-Unnamed_0
Genes (39): BCL11A, RECQL4, PTDSS1, NME1, LMNB2, RNASEH2A, MASTL, UCK2, PGAM5, AGO2, PIR, BOP1, PSMB9, KIF14, HMGA1, MMP7, NOP2, EZH2, GABRP, RFC4, CEBPB, TBC1D31, MCM6, PRR11, AIF1L, CDH3, GBP4, CDCA2, DDX39A, CTPS1, SKP2, PSMG1, PUF60, CD38, ATP6V0A4, CLCC1, CTSV, GPSM2, NCAPD2

Column: 13058_2024_1882_MOESM11_ESM.pdf-1-DONSON
Genes (42): ASNS, POLA2, CYP4F22, PRDX4, POSTN, DKC1, DEPDC1, CHD7, MND1, TPSG1, RHBDF2, KCNK1, PRSS23, MTERF3, E2F3, MCM3, CTSG, CPA3, DCLK1, SLC25A19, HAPLN3, PEDS1, CCDC74A, MRPL12, SKA1, GPT2, CENPL, XBP1, STIP1, TACC3, BLM, RCOR2, LAG3, TFAP2C, WARS1, AGR2, KIF15, MRPS12, CD24, TPSAB1, ATOSA, MCM7

Column: 13058_2024_1882_MOESM11_ESM.pdf-2-RHOB
Genes (43): GREB1, TCEAL4, AMPH, COL4A6, AHNAK, ME3, TCEAL3, LAMB2, CTSK, ZBTB4, LIMA1, NFIA, MYO5C, SLC7A8, ECHDC2, HTRA1, TBX3, LHFPL6, CPE, CST3, LZTFL1, SPARC, MAP3K1, GLI3, CAMK2B, DUSP6, PRICKLE2, GALNT10, ECM2, SYTL2, CCNDBP1, ITPR1, FRMD6, ITGB5, OLFML3, HIGD1A, CCNG2, FUT8, TCEAL1, MZF1, TMEM91, COLEC12, UGDH

Column: 13058_2024_1882_MOESM11_ESM.pdf-3-PTN
Genes (6): ZCCHC24, CYP21A2, MXD4, SH3D19, APPL2, RECK

Column: 13058_2024_1882_MOESM11_ESM.pdf-3-1_609_FOSB
Genes (13): PNPLA7, FMOD, PKIB, COL16A1, FABP4, SORBS2, FRZB, SFRP2, IGSF21, CCL15, EPHX2, ARMCX2, GAMT

Column: 13058_2024_1882_MOESM15_ESM.pdf-1-MCM2
Genes (42): ELF5, TYMS, CBS, UHRF1, PIMREG, CRABP1, STIL, AGO2, TK1, TMSB15A, CALML5, PROM1, CCNA2, FEN1, KIF1A, TACC3, DHCR7, MCM7, NUSAP1, RARRES1, MCM4, ASF1B, SKP2, ROPN1, STMN1, BUB1, MX1, KRT81, CENPE, SPC24, LAD1, S100A8, MSLN, DSC2, TTYH1, CDT1, H4C3, CKAP2L, POLQ, CDC25B, CENPA, SOX11

Column: 13058_2024_1882_MOESM15_ESM.pdf-1-CPA3
Genes (41): RNASE4, SH3BGRL, HOXB2, RERG, CPB1, ACOX2, CX3CR1, ELOVL5, COL10A1, H2AC6, DUSP1, CEACAM6, DCN, CYBRD1, SCGB2A1, MUCL1, CLEC3A, MS4A7, DACH1, CPE, LRRC26, XBP1, CYP4Z1, TSPAN13, CYB5A, AFF3, LUM, APOD, GSTM2, AGR2, SERPINA3, MYH11, LRRC17, CILP, TCN1, NTN4, SELENOP, HBB, TCEAL1, PLAT, FOS

Column: 13058_2024_1882_MOESM15_ESM.pdf-2-VGLL1
Genes (41): PFKP, TTLL4, BLM, CENPN, MCM6, NCAPD2, PKP1, ART3, CXCL10, CDH3, GTSE1, SACK1D, HMGA1, KNTC1, RAD51AP1, TAP1, CENPM, NDRG1, CXCL9, SKA1, ROPN1B, KIF14, KRT6B, LRP8, KIF15, EZH2, SLC5A6, BOP1, LAG3, MCM3, UBE2T, NEK2, RACGAP1, KIF4A, GPT2, LMNB2, RCOR2, LAMP3, MCM5, DDX39A, RECQL4

Column: 13058_2024_1882_MOESM15_ESM.pdf-2-SPDEF
Genes (41): SYBU, GSTM1, RETREG1, MUC1, OGN, ECM2, QDPR, ATOSA, LRG1, FSIP1, CXCL12, DKK3, CCNDBP1, DNALI1, TPSAB1, F13A1, GFRA1, SYTL2, PODN, CTSG, PLAC9, ADH1A, ELAPOR1, GP2, LTF, MFAP4, FCER1A, CCL15, FABP4, PDGFRL, SPARC, HTRA1, PDZK1, CFB, REEP1, SMOC2, CMBL, SERPINA11, COX7A1, OMD, CRIP1

Column: 13058_2024_1882_MOESM15_ESM.pdf-3-NFIB
Genes (39): DLGAP5, CTSV, GBP5, NMU, KIF11, HERC5, NOP2, FZD9, PBK, KIF23, NT5DC2, KRT16, MKI67, FANCD2, GZMB, STAT1, E2F3, CDCA2, ATAD2, GPSM2, RASD2, SMC4, SOX10, A2ML1, PPP1R14C, CDC25A, KIF20B, CLCC1, ARL9, KRT86, PSRC1, CDKN3, MMP9, OIP5, S100A9, IGF2BP2, PKMYT1, CEBPB, LCN2

Column: 13058_2024_1882_MOESM15_ESM.pdf-3-FGD3
Genes (35): FMOD, PKIB, BMP4, PSD3, AGTR1, C4B, MYB, CFD, RGS5, WLS, CTSK, TGFB3, PRDX3, ALCAM, FOSB, ENPP5, ARMCX1, ITPR1, UGT2B11, CDH11, RTN1, ACKR1, FMO5, HIGD1A, ZFAND6, SERPINA1, RHOB, CAPN13, UGDH, MGP, GNG11, GPR160, SUB1, GSTT1, MFAP5

Column: 13058_2024_1882_MOESM15_ESM.pdf-4-FAM171A1
Genes (5): GAL, UCK2, RNASEH2A, WARS1, HAPLN3

Column: 13058_2024_1882_MOESM15_ESM.pdf-4-LOC388743
Genes (28): COL3A1, CIRBP, STK32B, AKR7A3, NME5, COL1A2, GLT8D2, ACOT4, DIO1, TPM1, JCHAIN, SPON1, PLAAT4, SEC14L2, HBA2, ECI2, GNG12, FAM174A, LRIG1, PTPRT, EFEMP1, TNFSF10, RPL21, IGFBP4, GLRB, TSPAN1, TAT, TIMP3

Column: 13058_2024_1882_MOESM15_ESM.pdf-5-DYNLRB2
Genes (39): RABEP1, VAV3, GAMT, SLC12A2, SC5D, SVEP1, STEAP2, SNURF, UGT2B7, GALNT10, THRA, GRPR, FBLN1, ANXA9, KIF13B, CRTAP, SOCS2, CAV1, CXCL14, HCAR1, ANG, BEX4, BTG2, NUCB2, COMMD10, NDN, PGR, KLK4, GNG10, CTSO, FAP, DEGS2, MATN3, PMP22, PTGR1, FBP1, FHL2, RPS23, EGR1
